Paper: PMC10249578
Gene lists read by software from the paper's tables and supplementary files (Rummagene). Names were converted to human gene symbols, whatever the organism studied; row order is not kept.

Column: 41467_2023_Article_39042.pdf-13-Unnamed_4
Genes (17): AMBP, CD5L, CP, CTSG, CYP17A1, DLST, KNG1, LGALS1, MASP1, MYH11, SERPINA1, ST6GALNAC4, TUBB4A, TUBB4B, VDAC1, VDAC3, YWHAZ

Column: 41467_2023_Article_39042.pdf-13-GCFC2_1
Genes (34): ACADVL, ACTN1, ACTN4, ATP1B1, CAMK2A, CFP, COX4I1, COX5A, CYP17A1, DLAT, FGA, GNB1, GNB2, GSTM3, HNRNPA2B1, HSP90AA1, LBP, LGALS1, MGST3, PCBP2, PHB1, PHB2, RAB35, RASGRP1, SERPINA1, SLC25A3, SLC25A5, TNFRSF1A, TUBB2A, TUBB4B, YWHAE, YWHAG, YWHAH, YWHAZ

Column: 41467_2023_Article_39042.pdf-13-Unnamed_43
Genes (5): MASP1, MYH11, TUBB1, VDAC1, VDAC3

Column: 41467_2023_Article_39042.pdf-13-Unnamed_45
Genes (9): AHSG, AMBP, CD5L, CTSG, DLST, H4C1, KNG1, ORM1, TUBB

Column: 41467_2023_Article_39042.pdf-13-Unnamed_47
Genes (5): GSN, HPR, HPX, HRG, ITIH4

Column: 41467_2023_39042_MOESM1_ESM.pdf-0-RRBP1
Caption: visualized them using a Uniform Manifold Approximation and Projection (UMAP) high-dimensionality reduction plot (Fig. **1a**)  Supplementary Information
Genes (5): C4BPA, LGALS3, MDK, RPS21, S100A6

Column: 41467_2023_39042_MOESM1_ESM.pdf-0-SNRPD2
Caption: visualized them using a Uniform Manifold Approximation and Projection (UMAP) high-dimensionality reduction plot (Fig. **1a**)  Supplementary Information
Genes (5): C4BPA, KIAA1958, KRT31, MDK, MFAP5

Column: 41467_2023_39042_MOESM1_ESM.pdf-1-IMPA1
Caption: visualized them using a Uniform Manifold Approximation and Projection (UMAP) high-dimensionality reduction plot (Fig. **1a**)  Supplementary Information
Genes (11): ATP6V1B2, C4BPA, CCT2, EHD3, LAP3, LGALS3, MDK, NNT, PAFAH1B1, PHPT1, RAB5B

Column: 41467_2023_39042_MOESM1_ESM.pdf-1-CORO1C
Caption: visualized them using a Uniform Manifold Approximation and Projection (UMAP) high-dimensionality reduction plot (Fig. **1a**)  Supplementary Information
Genes (11): ANXA1, CA2, CASP10, EMILIN1, HIBADH, ILF2, LTK, RPL30, RPS27, S100A6, SNU13

Column: 41467_2023_39042_MOESM1_ESM.pdf-2-CDC25C
Caption: visualized them using a Uniform Manifold Approximation and Projection (UMAP) high-dimensionality reduction plot (Fig. **1a**)  Supplementary Information
Genes (9): ABCC11, BEGAIN, FMOD, LRBA, NALCN, PKN2, SLC6A8, TMBIM4, VAMP3

Column: 41467_2023_39042_MOESM1_ESM.pdf-2-Unnamed_25
Caption: visualized them using a Uniform Manifold Approximation and Projection (UMAP) high-dimensionality reduction plot (Fig. **1a**)  Supplementary Information
Genes (5): CD5L, FAM120B, GOT2, KIAA1958, MDK

Column: 41467_2023_39042_MOESM1_ESM.pdf-2-STT3A
Caption: visualized them using a Uniform Manifold Approximation and Projection (UMAP) high-dimensionality reduction plot (Fig. **1a**)  Supplementary Information
Genes (9): AMBP, DNA2, MDK, REG3A, RPL30, RPL35, SEPTIN1, TPSAB1, VAT1

Column: 41467_2023_39042_MOESM1_ESM.pdf-3-PPFIBP2
Caption: visualized them using a Uniform Manifold Approximation and Projection (UMAP) high-dimensionality reduction plot (Fig. **1a**)  Supplementary Information
Genes (9): ARHGAP39, ARMCX1, C4BPA, CFAP157, GOLGA2, KCNU1, KRT38, PPP4C, S100A6

Column: 41467_2023_39042_MOESM1_ESM.pdf-3-SZT2
Caption: visualized them using a Uniform Manifold Approximation and Projection (UMAP) high-dimensionality reduction plot (Fig. **1a**)  Supplementary Information
Genes (9): AHI1, ARMCX1, CAV2, EAPP, EXOC8, KRT85, KRT86, MDK, RBM43

Column: 41467_2023_39042_MOESM1_ESM.pdf-3-Unnamed_1
Caption: visualized them using a Uniform Manifold Approximation and Projection (UMAP) high-dimensionality reduction plot (Fig. **1a**)  Supplementary Information
Genes (6): CASP10, LTK, RPL30, TARDBP, TPSAB1, VAV2

Column: 41467_2023_39042_MOESM1_ESM.pdf-4-Unnamed_0
Caption: visualized them using a Uniform Manifold Approximation and Projection (UMAP) high-dimensionality reduction plot (Fig. **1a**)  Supplementary Information
Genes (5): MFSD1, RIMBP3C, SETX, TEX11, VAV2

Column: 41467_2023_39042_MOESM1_ESM.pdf-4-5
Caption: visualized them using a Uniform Manifold Approximation and Projection (UMAP) high-dimensionality reduction plot (Fig. **1a**)  Supplementary Information
Genes (10): BMPR1B, C6orf47, FETUB, GPBP1, NSUN4, SEMA4C, THNSL2, UFD1, VIL1, WDR87

Column: 41467_2023_39042_MOESM1_ESM.pdf-4-5_2
Caption: visualized them using a Uniform Manifold Approximation and Projection (UMAP) high-dimensionality reduction plot (Fig. **1a**)  Supplementary Information
Genes (10): AMBP, ANP32B, CAPZA1, GSTM2, ITPR3, MFAP5, RPS27, S100A6, TPSAB1, VCL

Column: 41467_2023_39042_MOESM1_ESM.pdf-4-Unnamed_7
Caption: visualized them using a Uniform Manifold Approximation and Projection (UMAP) high-dimensionality reduction plot (Fig. **1a**)  Supplementary Information
Genes (12): CCDC63, CTC1, FGFBP3, MAP7D1, MINPP1, PSG11, PSMC4, RBPJ, RPGRIP1L, SRL, TIMD4, ZNF470

Column: 41467_2023_39042_MOESM1_ESM.pdf-4-Unnamed_9
Caption: visualized them using a Uniform Manifold Approximation and Projection (UMAP) high-dimensionality reduction plot (Fig. **1a**)  Supplementary Information
Genes (5): ABCC4, KCNQ2, KRT85, KRT86, LTK
